Gene lists read by software from the paper's tables and supplementary files (Rummagene). Names were converted to human gene symbols, whatever the organism studied; row order is not kept.

Genes (84): ABL1 ABL2 BLK BLNK BMX BTK CBL CBLB CBLC CHN1 CHN2 CISH CRK CRKL CSK DAPP1 FER FES FGR FRK FYN GRAP2 GRB10 GRB14 GRB2 GRB7 HCK ITK JAK1 JAK2 JAK3 LCK LYN MATK NCK1 NCK2 PTK6 RIN1 RIN2 RIN3 SH2B1 SH2D1A SH2D2A SH2D3A SH2D3C SH2D4A SH2D4B SH2D5 SH2D6 SH3BP2 SHB SHC1 SHC2 SHC3 SHC4 SHD SHE SHF SLA SLA2 SOCS1 SOCS2 SOCS3 SOCS4 SOCS5 SOCS6 SOCS7 SRC SRMS STAT1 STAT2 STAT3 STAT4 STAT5A STAT5B STAT6 TEC TNS1 TNS3 TYK2 VAV1 VAV2 VAV3 YES1
Column: 1472-6750-14-3-S2.xls-SH2_Alignment-Supplementary_table_1_SH2_domains_analysed_by_TANGO
Caption: Having found that TANGO could predict increased solubility of the TSAd-SH**2**  Additional file 2: Table S1SH2 domains analysed by TANGO  Click here for file

Paper: PMC3922782
